Paper: PMC7049129
Source: Rummagene, which extracts columns of genes from supplementary tables. Genes are given as human symbols even where the study used another organism, and not in the table's order.

Column: pnas.1914401117.sd01.xlsx-Immunopeptidome_results-Gene_names
Genes (1849): AAAS, AAR2, AARS1, AARSD1, AASDHPPT, ABCA10, ABCA2, ABCA3, ABCB10, ABCC3, ABCE1, ABCF3, ABCG2, ABT1, ACADVL, ACAP2, ACAT1, ACBD3, ACIN1, ACOX1, ACSL3, ACSL4, ACTB, ACYP2, ADAM10, ADAM15, ADAR, ADARB2, ADCY6, ADD3, ADIRF, ADPGK, ADRM1, AEBP2, AFAP1, AFG3L2, AHNAK, AHNAK2, AIFM2, AK2, AK4, AKAP11, AKAP13, AKAP8, AKAP9, AKIP1, ALDH3B1, ALDH7A1, ALDOA, ALPI, ALPL, ALYREF, AMD1, AMFR, ANAPC5, ANAPC7, ANKH, ANKHD1, ANKS6, ANKZF1, ANLN, ANP32A, ANP32B, ANP32E, ANXA1, ANXA7, AP1B1, AP2B1, AP2M1, AP2S1, AP3B1, AP3D1, AP3M2, AP5Z1, APLP1, APMAP, APOL2, APPBP2, AQR, ARCN1, ARFGAP3, ARHGAP11A, ARHGAP17, ARHGEF2, ARHGEF3, ARID1A, ARID3A, ARID4B, ARID5B, ARL6IP1, ARPC3, ARRB1, ARSK, ASAP2, ASAP3, ASH1L, ASH2L, ASMTL, ASPM, ASS1, ATAD2, ATF1, ATF6B, ATF7IP, ATG10, ATG13, ATG14, ATIC, ATL2, ATL3, ATM, ATOX1, ATP13A2, ATP2A2, ATP2C1, ATP5F1A, ATP5F1B, ATP5F1C, ATP5F1D, ATP5F1E, ATP5MC2, ATP5ME, ATP5MF-PTCD1, ATP5MG, ATP5MJ, ATP5MK, ATP5PB, ATP5PF, ATP5PO, ATP6V0A1, ATP6V0A2, ATP6V0B, ATP6V1C1, ATP6V1D, ATP6V1E1, ATP8B1, ATR, ATRX, ATXN2L, ATXN3, AURKA, AXL, B2M, B4GALT1, BABAM1, BAG2, BAIAP2, BAP1, BASP1, BAZ1A, BAZ2A, BBS4, BBS7, BBX, BCAM, BCAR3, BCL9L, BFSP1, BICD1, BIRC5, BIRC6, BLMH, BLTP1, BLTP2, BMPR2, BOD1L1, BRCA2, BRD2, BRIP1, BRIX1, BROX, BRWD1, BSG, BST2, BTBD3, BTD, BTF3, BTN2A2, BUB1, BUB1B, BUB3, BYSL, BZW2, C19orf44, C19orf53, C1D, C1QBP, C1S, C1orf198, C4orf46, C7orf25, C9orf40, CAB39, CAD, CALML5, CALR, CAMK1D, CAMTA2, CANX, CAPNS1, CAPRIN1, CAPZA1, CASP2, CASP7, CAST, CAT, CAVIN1, CBLL1, CBX3, CC2D2A, CCAR2, CCDC117, CCDC121, CCDC14, CCDC18, CCDC43, CCDC66, CCM2, CCNB1, CCNE2, CCNF, CCNH, CCNL1, CCNL2, CCPG1, CCT2, CCT3, CCT4, CCT5, CCT6A, CCT7, CD44, CD55, CD63, CDA, CDC123, CDC16, CDC25A, CDC25B, CDC27, CDC37, CDC42, CDC42EP1, CDC42EP4, CDC50A, CDC73, CDCA7L, CDIN1, CDK4, CDK6, CDKN2A, CDKN2AIP, CDKN2C, CDR2, CDT1, CDV3, CDYL2, CEBPB, CEBPZ, CELF1, CELSR1, CEMIP2, CENPC, CENPE, CENPF, CENPN, CEP120, CEP128, CEP250, CEP350, CEP55, CEP85, CEP89, CERT1, CFDP1, CFL1, CGA, CHAMP1, CHCHD3, CHCHD4, CHD7, CHD8, CHD9, CHMP1A, CHMP1B, CHPT1, CHRAC1, CHRNA9, CHTOP, CIAPIN1, CIB1, CIZ1, CKAP5, CKB, CKS2, CLIC1, CLIP1, CLMN, CLN3, CLNK, CLNS1A, CLPB, CLPTM1, CLSTN1, CLTB, CLTC, CLUH, CMBL, CNKSR1, CNN2, CNOT1, CNOT11, CNOT9, CNP, COASY, COBL, COG1, COG2, COG4, COG6, COL12A1, COL1A1, COMMD3, COMMD4, COMMD6, COMT, COPA, COPB1, COPB2, COPG1, COPRS, COPS2, COPS5, COPS6, COPS7B, COPS8, COQ5, CORO1C, CORO7, COX15, COX20, COX4I1, COX5B, COX6A1, COX6B1, COX7A2, COX7A2L, COX7C, COX8A, COXFA4, CPD, CPEB3, CPLANE1, CPS1, CPSF1, CPSF2, CPSF3, CPSF6, CPTP, CREBBP, CRELD2, CRTC3, CRYBG3, CSDE1, CSNK1D, CSRNP1, CSTB, CSTF2, CTNNA1, CTNNB1, CTNND1, CTPS1, CTR9, CTSZ, CTTN, CUL3, CUL4A, CWC22, CWC25, CYB561, CYBRD1, CYC1, CYP51A1, DAB2, DAB2IP, DAD1, DAP3, DARS1, DAZAP2, DBN1, DBNDD1, DBNL, DBP, DCAF1, DCAF12, DCAF13, DCAF16, DCAF8, DCD, DCTN3, DCTN4, DCXR, DDAH1, DDB1, DDIAS, DDOST, DDX1, DDX19A, DDX24, DDX27, DDX3X, DDX42, DDX46, DDX47, DDX5, DDX51, DDX56, DDX6, DEGS1, DENND5A, DEPDC5, DEPDC7, DERL1, DGAT1, DHCR7, DHX15, DHX33, DHX34, DHX38, DHX57, DHX58, DHX8, DIP2A, DIS3, DIS3L, DLAT, DLG5, DMAP1, DMXL1, DMXL2, DNAAF5, DNAJB1, DNAJB6, DNAJC16, DNAJC6, DNAL1, DOLPP1, DPH1, DPH5, DPP3, DPYSL2, DROSHA, DSG2, DSN1, DSP, DST, DTD1, DTNBP1, DUS2, DUSP1, DUSP14, DUT, DYNC1H1, DYNLT1, E4F1, ECE1, ECHDC1, ECI1, ECM1, EEF1B2, EEF1D, EEF1G, EEF2, EEIG2, EFCC1, EFTUD2, EHMT2, EIF1, EIF2AK2, EIF2S2, EIF3A, EIF3B, EIF3D, EIF3E, EIF3G, EIF3H, EIF3J, EIF3L, EIF3M, EIF4A1, EIF4A3, EIF4G1, EIF4G2, EIF4G3, EIF4H, EIF5A, ELAC2, ELAVL1, ELF4, ELL, ELOB, ELOVL1, EMC3, EMD, EMG1, EML4, ENAH, ENO1, EP300, EPB41, EPC2, EPHB4, EPN2, EPRS1, EPS8L2, ERG28, ERGIC3, ERI2, ERLIN2, ESCO2, ESYT1, ESYT2, ETFA, ETNK1, ETV3, EVPL, EWSR1, EXOC4, EXOC5, EXOC7, F8A1, FADS1, FAM120A, FAM120B, FAM135A, FAM162A, FAM168A, FANCC, FANCD2, FANCG, FANCI, FANCM, FAR1, FARSA, FASN, FAT1, FAU, FBL, FBXL18, FBXO11, FBXO21, FBXO28, FBXO3, FBXO31, FBXO34, FBXW11, FDFT1, FDPS, FEN1, FERMT3, FGD3, FHL2, FHOD1, FIP1L1, FIS1, FKBP4, FKBP8, FLAD1, FLII, FLNA, FLNB, FLOT1, FLOT2, FLVCR1, FNBP1L, FNDC3B, FOXC2, FOXK2, FOXN2, FOXRED2, FRMD8, FSCN1, FTH1, FTL, FTSJ1, FUBP3, FUCA2, FUS, FXR1, FYB2, G2E3, G3BP1, G3BP2, GABPA, GAK, GAL, GALK1, GAPDH, GART, GATAD1, GATAD2B, GBF1, GCN1, GCSH, GEMIN2, GEN1, GET3, GET4, GFPT1, GFUS, GGN, GGT7, GHITM, GIGYF2, GIPC1, GLE1, GLG1, GLS, GMCL1, GMDS, GMNN, GNA13, GNAS, GNG12, GNG5, GNL2, GNL3, GNPTAB, GOLGA3, GOLIM4, GOLT1B, GPAA1, GPN1, GPR88, GPRC5A, GPS1, GPX1, GPX8, GRAMD2B, GRB2, GREB1L, GRHPR, GRIN2D, GRIPAP1, GSE1, GTF2B, GTF2I, GTF3C1, GTF3C4, GTPBP4, H1-1, H1-2, HACD2, HACD3, HADHA, HAUS1, HAUS8, HBA1, HBB, HBS1L, HDGF, HDLBP, HEATR5A, HEATR6, HECTD1, HECTD4, HELZ, HELZ2, HERC1, HEXB, HGS, HIGD2A, HIKESHI, HINT3, HIP1R, HIPK2, HIPK3, HIVEP1, HLA-A, HLA-B, HLA-C, HLA-E, HLA-G, HLTF, HM13, HMBS, HMG20B, HMGA1, HMGCR, HMGCS1, HMGN1, HMGN5, HMOX1, HNRNPA2B1, HNRNPAB, HNRNPC, HNRNPD, HNRNPF, HNRNPH1, HNRNPL, HNRNPM, HNRNPU, HOXA11, HOXB7, HP1BP3, HPS5, HR, HRC, HS3ST2, HSBP1, HSD17B10, HSD17B12, HSD17B4, HSD17B8, HSDL2, HSP90AA1, HSP90AB1, HSP90B1, HSPA14, HSPA4, HSPA4L, HSPA5, HSPA8, HSPA9, HSPB1, HSPD1, HSPE1, HTATSF1, HUWE1, HYOU1, IARS2, IBSP, IBTK, ICAM3, IDI1, IFFO2, IFI30, IFI44, IFIT3, IGHMBP2, IL2RG, ILF2, ILF3, IMMP2L, IMPA1, IMPDH2, IMPG2, INCENP, INF2, INTS10, INTS3, IPO7, IPO8, IPPK, IQGAP1, IQGAP3, IRF2BP1, IRS2, IST1, ITGB1, ITGB2, ITGB3, ITPRIPL2, IWS1, JAK1, JMJD1C, JMJD8, JPT1, JUN, JUNB, JUP, KARS1, KATNA1, KBTBD4, KCTD8, KDM1A, KDM3A, KDM3B, KDM4A, KGD4, KIAA0586, KIAA1143, KIF18A, KIF18B, KIF20A, KIF20B, KIF2A, KIF2C, KIFC1, KIFC3, KLC1, KLF10, KLHDC2, KLHL24, KLHL4, KMT2C, KMT2E, KNL1, KPNA1, KPNA3, KPNA4, KRR1, KRT18, KRTCAP2, LAMA5, LAMC1, LAMP3, LAPTM4A, LAPTM4B, LARP1, LATS1, LBR, LCMT2, LDHA, LEO1, LETM1, LGALS8, LIG1, LIMA1, LIMCH1, LMAN2, LMNA, LMNB2, LMO7, LPIN1, LRBA, LRIF1, LRP5, LRP6, LRPPRC, LRRC1, LRRC40, LRRC41, LRRC9, LRRFIP1, LRTM3, LTAP1, LTN1, LUC7L, LUZP1, LY6E, MACF1, MAD1L1, MADD, MAEA, MAGEA1, MAGEA2, MAGEB2, MAGED2, MAN1B1, MANF, MAP2K7, MAP3K3, MAP4, MAP7, MAPK1, MAPK1IP1L, MAPRE1, MAPRE2, MARCHF6, MARCHF7, MARCKS, MARCKSL1, MARK2, MAT2A, MAT2B, MAVS, MAX, MAZ, MBNL1, MBOAT1, MCAM, MCF2L, MCM3, MCM3AP, MCM6, MCM7, MCM8, MCMBP, MCPH1, MDC1, MDN1, MED1, MED11, MED14, MED18, MED19, MED24, MED25, MED6, MELK, MEN1, MET, METAP2, METTL26, METTL3, MFAP1, MFN1, MFN2, MFSD12, MGST3, MIA3, MICALL1, MICB, MIEF1, MIF, MIGA1, MIPEP, MIPOL1, MIX23, MKI67, MKKS, MLH1, MLLT1, MLST8, MLX, MMAB, MMS22L, MOB1A, MOB3A, MOGAT2, MORF4L1, MORN1, MOV10, MPO, MPZL1, MR1, MRPL18, MRPL24, MRPL27, MRPL3, MRPL36, MRPL49, MRPS11, MRPS15, MRPS2, MRPS23, MRPS25, MRPS26, MRPS30, MRPS9, MSH2, MSH6, MSMO1, MT-ATP6, MT-ATP8, MT-CO2, MT-ND4, MTBP, MTCH1, MTCH2, MTCL1, MTHFD1, MTHFD1L, MTHFD2, MTM1, MTMR4, MTNR1A, MTO1, MUC16, MXRA7, MYADM, MYH10, MYH9, MYL6, MYO18A, MYO1G, MYO1H, MYO7A, MYPN, MZT1, NAA10, NAA25, NAA35, NAA50, NAA60, NAE1, NAF1, NAMPT, NAP1L1, NAP1L4, NASP, NAV2, NAXE, NBEAL2, NCAPD2, NCAPD3, NCAPG, NCAPH, NCDN, NCKAP1, NCKAP5L, NCOA7, NDRG3, NDUFA10, NDUFA3, NDUFB1, NDUFB11, NDUFB5, NDUFB6, NDUFB8, NDUFS1, NDUFS7, NDUFS8, NEK9, NEMF, NENF, NF1, NFAT5, NFATC1, NFE2L2, NFIX, NFKBIA, NFRKB, NFYC, NHP2, NIBAN2, NIFK, NIN, NIP7, NKRF, NKTR, NMRAL1, NMT1, NOA1, NOC2L, NOL11, NOL3, NOLC1, NONO, NOP56, NPC1, NPM1, NPRL3, NQO1, NR1H2, NRBP1, NRDC, NSA2, NSD2, NSF, NSMCE1, NT5DC1, NTHL1, NTN3, NUCKS1, NUCLEOLIN, NUDC, NUDT5, NUDT6, NUFIP2, NUP107, NUP133, NUP153, NUP155, NUP188, NUP205, NUP210, NUP50, NUP54, NUP85, NUP93, NUSAP1, OASL, OBSCN, OBSL1, OCIAD1, OGA, OGFOD1, OGG1, OGT, ORAI2, ORC5, ORMDL2, ORMDL3, OSBPL10, OSGEPL1, OST4, OTUD1, OXA1L, P4HB, P4HTM, PA2G4, PABPC1, PABPC4, PACS1, PACSIN2, PAF1, PAFAH1B2, PAGE1, PAIP1, PALLD, PAN2, PARG, PARK7, PARP10, PARP14, PARP2, PASD1, PASK, PATJ, PAXIP1, PBXIP1, PC, PCBP1, PCBP2, PCDHB8, PCM1, PCMT1, PCNP, PDCD10, PDCD11, PDCD4, PDE8B, PDIA4, PDIA6, PDK1, PDLIM1, PDLIM5, PDXK, PEX1, PEX14, PEX39, PFAS, PFKM, PFKP, PGK1, PGM1, PHAX, PHB1, PHB2, PHGDH, PHLDB2, PICK1, PIGQ, PIGT, PIH1D2, PIK3CD, PIK3R4, PIM3, PIP5K1A, PIP5K1C, PITX1, PKD2L2, PKN1, PKN2, PKP2, PLAAT3, PLAC1, PLCB3, PLEC, PLEKHA2, PLEKHG1, PLK1, PLP2, PLPBP, PMM1, PMPCA, PMS1, PMS2, PNP, PODXL, POLA1, POLD1, POLD3, POLDIP3, POLE, POLR1A, POLR1C, POLR1E, POLR1H, POLR2A, POLR2B, POLR2E, POLR2J, POLR3B, POLR3C, POLR3E, POLR3F, POP5, POR, PPFIBP1, PPHLN1, PPIA, PPIL2, PPM1G, PPM1K, PPME1, PPP1R11, PPP1R13L, PPP2R1B, PPP2R5C, PPP4R2, PRAF2, PRDX1, PRDX4, PRELID1, PRELID3B, PRH1, PRIM1, PRIM2, PRKCD, PRKCSH, PRKD3, PRKDC, PRMT2IP, PRPF19, PRPF8, PRRC2C, PRSS23, PRSS56, PSMA1, PSMA3, PSMA4, PSMA5, PSMA6, PSMB10, PSMB7, PSMB9, PSMC3, PSMC5, PSMD1, PSMD11, PSMD12, PSMD14, PSMD2, PSMD3, PSMD7, PSME1, PSME2, PSME3, PSME3IP1, PSME4, PTBP1, PTGES3, PTGS2, PTK2, PTMA, PTMS, PTPN11, PTPN21, PUM1, PUM2, PUS7, PWP2, PXDN, PYGO2, QSER1, R3HDM4, RAB10, RAB11FIP4, RAB13, RAB17, RAB1A, RAB21, RAB34, RAB7A, RABGAP1, RABGAP1L, RABGGTB, RACK1, RAD21, RAD23A, RAD52, RAE1, RAI14, RALY, RAMAC, RAN, RAPGEF2, RARS1, RASA1, RASIP1, RAVER1, RB1, RBBP4, RBL2, RBM14, RBM27, RBM47, RBM4B, RBM5, RBM7, RBX1, RCAN1, RCC1L, RCN1, RCOR1, REEP3, REPIN1, RER1, REST, RETSAT, RFC5, RFTN1, RFWD3, RFX1, RGL2, RGS19, RHBDD2, RHOA, RHOBTB3, RHOG, RHOV, RHPN2, RIF1, RIGI, RIMKLB, RIPK4, RNF10, RNF114, RNF145, RNF167, RNF216, RNMT, RO60, ROCK2, ROR2, RORC, RPA2, RPA3, RPL10A, RPL13, RPL14, RPL15, RPL18, RPL18A, RPL19, RPL21, RPL22, RPL23, RPL23A, RPL24, RPL26, RPL27, RPL27A, RPL28, RPL29, RPL3, RPL31, RPL34, RPL35, RPL36, RPL37, RPL37A, RPL38, RPL4, RPL5, RPL6, RPL7A, RPL8, RPL9, RPLP0, RPLP1, RPLP2, RPN1, RPN2, RPP40, RPRD2, RPS11, RPS13, RPS14, RPS15, RPS15A, RPS19, RPS2, RPS20, RPS23, RPS24, RPS25, RPS27A, RPS28, RPS29, RPS3A, RPS4X, RPS5, RPS6, RPS7, RPS9, RPTOR, RRAS, RREB1, RRM1, RRP15, RRP36, RSRC2, RTF1, RTN3, RTN4, RTRAF, RUFY1, RUVBL1, RUVBL2, S100A11, S100A4, S100A9, SACK1D, SACM1L, SAMHD1, SAP130, SAP18, SAP30BP, SARAF, SASH1, SBDS, SBNO1, SBSN, SCAF1, SCAF11, SCAMP2, SCAMP3, SCAND1, SCARA3, SCCPDH, SCD, SCFD2, SCNM1, SCRIB, SDCBP, SDR39U1, SEC16A, SEC22B, SEC24C, SEC31A, SEC61B, SEC61G, SEL1L3, SELENOF, SEPTIN11, SEPTIN7, SERBP1, SERINC1, SERP1, SERPINH1, SET, SETD3, SETD6, SEZ6L2, SF3A3, SF3B1, SF3B2, SFMBT1, SFMBT2, SFXN4, SGK1, SGO2, SGSM3, SH3GLB2, SH3PXD2A, SHCBP1, SHMT1, SIAE, SIGMAR1, SIK2, SIN3A, SIX5, SKIC2, SKIL, SKP2, SLBP, SLC11A2, SLC16A1, SLC16A3, SLC1A5, SLC25A13, SLC25A17, SLC25A24, SLC25A3, SLC25A39, SLC25A44, SLC25A46, SLC25A5, SLC25A6, SLC27A4, SLC29A1, SLC2A4, SLC35A3, SLC35B1, SLC35D1, SLC35E1, SLC35E3, SLC35F2, SLC35F5, SLC35F6, SLC35H1, SLC38A10, SLC38A2, SLC38A5, SLC39A6, SLC3A2, SLC41A1, SLC41A2, SLC41A3, SLC43A1, SLC47A1, SLC4A7, SLC52A2, SLC7A11, SLC7A5, SLC7A6OS, SLC9A6, SLCO4A1, SLF1, SLIRP, SLK, SLTM, SLU7, SLX9, SMAD3, SMARCA1, SMARCA2, SMARCA4, SMARCAD1, SMARCE1, SMC1A, SMC2, SMCHD1, SMCO4, SMG1, SMIM13, SMNDC1, SMU1, SNAP23, SNAPC4, SNRK, SNRNP48, SNRPD1, SNRPF, SNW1, SNX11, SNX12, SNX14, SNX3, SON, SORD, SP1, SP3, SPAG5, SPAG9, SPC25, SPEN, SPINK13, SPRYD3, SPSB1, SPSB3, SPTAN1, SPTBN1, SRBD1, SREBF1, SREBF2, SREK1, SRP68, SRPRA, SRPRB, SRRM2, SRRT, SRSF9, SRXN1, SS18, SS18L1, SSBP1, SSH2, SSR1, SSRP1, SSX2IP, ST7L, STAM, STAU1, STAU2, STING1, STIP1, STK10, STK11IP, STMN1, STRADB, STRAP, STT3A, STT3B, STXBP1, SUB1, SUCLG1, SUGT1, SUMO1, SUMO2, SUN1, SUPT5H, SUPT6H, SUSD1, SYF2, SYNCRIP, SYNE2, SYNGR2, SYNRG, SYVN1, TACC2, TACC3, TAF6, TAF7, TAGLN2, TAP1, TARDBP, TARS1, TARS2, TATDN3, TAX1BP1, TBC1D22B, TBC1D30, TBC1D4, TBC1D7, TBCB, TBCE, TBK1, TBL3, TBX3, TCERG1, TCF25, TCF3, TCOF1, TCP1, TDP1, TECPR2, TECR, TEDC1, TERF2IP, TEX264, TFR2, TFRC, THADA, THAP9, THEM6, THYN1, TICRR, TIMM17A, TIMM17B, TIMM29, TJP1, TKT, TLN1, TM2D1, TM9SF2, TMED3, TMED9, TMEM109, TMEM127, TMEM151A, TMEM161B, TMEM181, TMEM230, TMEM245, TMEM258, TMEM259, TMEM260, TMEM33, TMEM41B, TMEM59, TMPO, TMPRSS13, TMSB4X, TNFRSF1A, TNKS, TNKS2, TNS1, TOMM20, TOMM40, TOMM5, TOMM6, TOMM70, TONSL, TOP2A, TOPBP1, TOPORS, TOR1A, TOR1AIP1, TP53BP1, TP53BP2, TPD52, TPGS2, TPRN, TPT1, TPX2, TRAF3, TRAFD1, TRAM1, TRAP1, TRAPPC3, TRAPPC3L, TRAPPC5, TRIM2, TRIM24, TRIM26, TRIM27, TRIM28, TRIM33, TRIM37, TRIM44, TRIP13, TRIP6, TRMT1, TRNAU1AP, TRPM7, TSLIG3A, TSN, TSNAX, TSPYL1, TSPYL2, TSR1, TSSC4, TTC1, TTC21B, TTC3, TTC39C, TTF2, TTI2, TUBB, TUBB6, TUBGCP2, TUFM, TXN, TXNDC12, TXNDC5, TXNL1, TXNRD2, TYMS, U2AF1, UAP1, UBA1, UBA52, UBAP2L, UBE2J2, UBFD1, UBL3, UBR2, UBR4, UBR5, UBXN4, UCHL5, UEVLD, UNC13B, UPF1, UQCC6, UQCRC2, UQCRQ, USO1, USP19, USP25, USP33, USP40, USP47, USP8, USP9X, USPL1, UTP15, UTP3, UTRN, VAMP3, VAT1, VCPIP1, VDAC1, VDAC2, VDAC3, VIM, VIRMA, VPS11, VPS13A, VPS13C, VPS13D, VPS33A, VPS35, VPS41, VPS51, VPS53, VPS8, VRK1, VTA1, VWA5A, VWA8, WASF2, WASHC5, WDR12, WDR25, WDR26, WDR3, WDR36, WDR45, WDR54, WDR75, WDR76, WEE1, WNK1, XAB2, XPO1, YAP1, YARS2, YBX1, YBX3, YME1L1, YTHDC1, YTHDF2, YTHDF3, YWHAE, YWHAZ, ZBED5, ZBTB11, ZBTB12, ZBTB35, ZBTB38, ZBTB43, ZBTB5, ZC3H13, ZC3H18, ZDHHC24, ZFR, ZFTRAF1, ZFX, ZFYVE16, ZHX3, ZKSCAN1, ZMAT2, ZMYM1, ZMYM4, ZMYM6, ZMYND15, ZNF101, ZNF146, ZNF260, ZNF273, ZNF274, ZNF302, ZNF331, ZNF37A, ZNF426, ZNF451, ZNF473, ZNF507, ZNF518A, ZNF526, ZNF580, ZNF598, ZNF638, ZNF644, ZNF706, ZNF773, ZNFX1, ZP3, ZRANB2, ZUP1, ZW10, ZWILCH, ZWINT
